Paper: PMC10901932
Source: Rummagene, which extracts columns of genes from supplementary tables. Genes are given as human symbols even where the study used another organism, and not in the table's order.

Column: 10528_2023_10379_MOESM1_ESM.docx-0-AATF
Genes (151): ABCA8, ABCB1, ABCB5, ABCC1, ABCC2, ABCC3, ABCC4, ABCC5, ABCD2, ABCF2, ABCG2, ABHD2, ABL1, ABRAXAS2, ACSS2, ACTA2, ACTN4, ACVR1C, ADAM10, ADAM17, ADAM9, AGR3, AIFM1, AKR1B10, AKR1C1, AKR1C2, AKR1C3, AKT1, AKT1S1, AKT2, ALDH1A1, ALDH3A1, ALDOA, ALKBH3, AMBRA1, AMFR, ANKRD1, ANXA2, ANXA3, ANXA4, APAF1, APC, APEX1, AQP2, AREG, ARHGDIB, ARID1A, ARID3B, ARIH1, ARL6IP5, ARNT, ASS1, ATF2, ATF3, ATF4, ATF6, ATG12, ATG14, ATG5, ATG7, ATM, ATMIN, ATP11B, ATP1A1, ATP1B1, ATP6V0B, ATP6V0D1, ATP6V1A, ATP6V1B2, ATP6V1C1, ATP6V1E1, ATP7A, ATP7B, ATR, ATRIP, AURKA, AXL, BAD, BAG3, BAK1, BAP1, BARD1, BAX, BBC3, BCAT1, BCL2, BCL2A1, BCL2L1, BCL2L11, BCL2L2, BECN1, BEX3, BHLHE40, BID, BIK, BIN1, BIRC2, BIRC3, BIRC5, BIRC7, BLM, BMI1, BMP4, BMPR1A, BNIP3, BOK, BRCA1, BRCA2, BRD9, BRIP1, BSG, C1QBP, CAD, CAMK2D, CAPN1, CAPNS1, CARD10, CASP12, CASP14, CASP2, CASP3, CASP4, CASP6, CASP7, CASP8, CASP9, CAV1, CAVIN3, CBS, CCDC69, CCL2, CCL25, CCL5, CCN1, CCN2, CCNA2, CCND1, CCNE1, CCNI, CCR9, CD24, CD274, CD40, CD40LG, CD44, CD55, CD8A, CD8B, CDC37, CDC42, CDC7

Column: 10528_2023_10379_MOESM1_ESM.docx-0-CDCP1
Genes (151): CDH1, CDH2, CDK12, CDK2, CDK4, CDK5, CDK7, CDKN1A, CDKN1B, CDKN1C, CDKN2A, CDKN2C, CEBPB, CFLAR, CHD4, CHEK1, CHEK2, CHMP2B, CHUK, CIP2A, CLDN1, CLDN3, CLDN4, CLDN7, CLIC1, CLN3, CLOCK, CLPTM1L, CLU, COL11A1, COL1A1, COL3A1, COL6A3, COX17, COX7A2, CPT2, CREB1, CRYAB, CSF1, CSF1R, CTNNA1, CTNNB1, CUEDC2, CUL3, CUL4A, CUZD1, CXCL10, CXCL12, CXCL8, CXCR4, CYP1B1, CYP2E1, DACT1, DAPK1, DAPK3, DAXX, DCLRE1A, DCLRE1B, DCLRE1C, DDB1, DDB2, DDIAS, DDIT3, DDR1, DERL1, DHFR, DIAPH3, DICER1, DIRAS3, DKK1, DKK3, DNMT1, DOK2, DRAM1, DSG1, DUOXA1, DUSP1, DUSP6, DVL2, DVL3, DYNLL1, DYRK2, E2F1, E2F2, E2F4, E2F7, EDNRA, EGF, EGFR, EGLN1, EGLN3, EGR1, EHD1, EIF2AK3, EIF2S1, EIF3A, EIF3G, EIF4E, EIF4EBP1, EIF4G2, EME1, EMSY, EMX2, ENG, ENO1, ENPP2, EP300, EPCAM, EPHA2, ERBB2, ERBB3, ERBB4, ERCC1, ERCC2, ERCC3, ERCC4, ERCC5, ERCC6, ERCC8, ERN1, ETS1, EXO1, EZH2, EZR, FANCB, FANCC, FANCD2, FANCE, FANCF, FANCG, FANCI, FANCL, FANCM, FAP, FAS, FASLG, FASN, FAT1, FAU, FBXO32, FEN1, FGF1, FGF2, FGFR2, FH, FLNA, FLT4, FN1, FOLR1, FOLR2, FOS

Column: 10528_2023_10379_MOESM1_ESM.docx-0-FOSB
Genes (151): FOSL1, FOXC2, FOXM1, FOXO1, FOXO3, FOXP1, FSTL1, FUBP1, FZD8, G6PD, GABPA, GADD45A, GADD45GIP1, GAS6, GCLC, GCLM, GDF15, GFRA1, GGNBP2, GGT1, GJA1, GLI1, GLI2, GLS, GLS2, GNPTG, GOLPH3, GOLPH3L, GPBP1, GPRC5A, GPX3, GPX4, GREB1, GREM1, GSK3B, GSN, GSR, GSS, GSTA1, GSTK1, GSTM1, GSTM4, GSTP1, GSTT1, H2AX, H6PD, HBEGF, HCFC1R1, HDAC1, HDAC3, HDAC4, HECTD3, HELQ, HEY1, HGF, HIC1, HIF1A, HIPK2, HK2, HMGB1, HMGB2, HMGCR, HMOX1, HNF1B, HOXA13, HOXA4, HOXB13, HOXB3, HOXB4, HOXB7, HOXD8, HROB, HSF1, HSP90AA1, HSP90AB1, HSPA1A, HSPA1B, HSPA5, HSPB1, HSPD1, HTRA2, ICAM1, ID1, IFNG, IGF1, IGF1R, IGF2, IGF2BP1, IGF2BP3, IGF2R, IKBKB, IKBKE, IL11, IL17A, IL1A, IL1B, IL22, IL24, IL25, IL6, IL6R, IL7, ILK, IRF1, ITGA5, ITGA6, ITGB1, ITGB5, ITGB6, ITGB8, ITM2A, ITPR1, JAG1, JAK2, JUN, JUNB, JUND, KAT2B, KAT5, KAT8, KCNMA1, KDM3A, KDM5A, KDR, KEAP1, KIF20A, KISS1, KIT, KLF4, KLF5, KMT2B, KMT2C, KRAS, KRT1, KRT10, KRT18, KRT5, KRT8, L1CAM, LAMTOR5, LATS1, LCK, LDLR, LGALS3, LIG3, LIG4, LIN28A, LIN28B, LMO4, LNPEP, LRP1

Column: 10528_2023_10379_MOESM1_ESM.docx-0-LRRC8A
Genes (151): LRRC8D, LRRFIP1, LTB4R2, LUC7L3, MACC1, MAD2L2, MAFG, MAL, MALT1, MAP1LC3A, MAP1LC3B, MAP2K1, MAP2K3, MAP2K4, MAP3K1, MAP3K5, MAP3K7, MAPK1, MAPK11, MAPK12, MAPK13, MAPK14, MAPK3, MAPK8, MAPK9, MAST1, MBNL1, MCL1, MCM8, MCM9, MDM2, MDM4, MELK, MEN1, MET, METTL6, MGAT1, MGAT5, MGMT, MICU1, MIEN1, MITF, MLH1, MME, MMP10, MMP19, MMP2, MMP20, MMP7, MMP9, MNAT1, MOAP1, MRE11, MSH2, MSH3, MSH5, MSH6, MSLN, MSX1, MT-CO3, MT1A, MT2A, MT3, MTDH, MTOR, MTRR, MUC1, MUC16, MUC5B, MUS81, MUTYH, MVP, MYC, MYD88, MZF1, NACC1, NANOG, NAP1L3, NAPSA, NAV3, NBN, NCOA3, NDUFA13, NEDD4, NEDD4L, NEDD8, NEIL2, NEK11, NES, NF1, NF2, NFE2L2, NFKB1, NFKB2, NID1, NKX2-8, NOS1, NOS2, NOS3, NOTCH1, NOTCH3, NOX5, NPM1, NQO1, NR1I2, NR4A1, NRAS, NRP2, NT5E, NTHL1, NTRK3, NTS, NTSR1, NUP62, ORAI1, P4HB, PAK1, PAK5, PDIA3, PDK1, PDK4, PDPK1, PDXK, PDXP, PDZK1, PEA15, PER2, PFKFB3, PGD, PGK1, PGRMC1, PHB1, PHGDH, PIK3CA, PIK3CB, PIK3CG, PIK3R1, PIK3R2, PIM1, PIM2, PINK1, PIWIL2, PKM, PLAA, PLK1, PLK2, PMAIP1, PMEL, PML, PMS2, PNKP

Column: 10528_2023_10379_MOESM1_ESM.docx-0-PODXL
Genes (151): NHERF1, POLB, POLD1, POLD2, POLD3, POLE3, POLH, POLK, POLM, POLN, POLQ, POSTN, POU5F1, PPARGC1A, PPARGC1B, PPL, PPM1D, PPP2CA, PPP2R2A, PRDX3, PRKAA1, PRKAA2, PRKAB1, PRKAB2, PRKAR1A, PRKCA, PRKCB, PRKCD, PRKDC, PRKG1, PRKRA, PROM1, PRR13, PRSS1, PSMB10, PSMB9, PTAFR, PTCH1, PTEN, PTGER3, PTGS2, PTK2, PTPN3, PXN, RAB18, RAB25, RAB5C, RAB7A, RAB8A, RAC1, RAD23B, RAD50, RAD51, RAD51B, RAD51C, RAD51D, RAD52, RAD54L, RADX, RASSF1, RB1, RBBP8, RBM17, RBM3, RBMS3, RECQL, RECQL4, RELA, RELB, RET, REV1, REV3L, RFC1, RFC2, RGS10, RGS17, RHOA, RHOJ, RIF1, RIPK1, RIPK3, RNASET2, RNF2, ROR1, ROR2, RORC, RPA1, RPA2, RPL36, RPL37, RPS20, RPS4X, RPS6KA1, RPS6KA3, RPS6KB1, RPS6KB2, RPS7, RPSA, RRM2, RUNX3, S100A4, S100A7, S100A9, S100B, SAT1, SAV1, SCAI, SCRIB, SDHB, SDHC, SDHD, SENP1, SERPINB2, SERPINB3, SERPINE1, SESN1, SETD2, SFN, SFRP5, SGK1, SHC1, SHCBP1, SIK2, SIRT1, SIRT3, SIX1, SLC19A1, SLC1A5, SLC22A1, SLC22A2, SLC22A3, SLC25A1, SLC27A2, SLC2A1, SLC2A14, SLC31A1, SLC31A2, SLC39A4, SLC3A2, SLC40A1, SLC46A1, SLC7A11, SLC7A5, SLCO1B3, SLFN11, SLX1A, SLX4, SMAD4, SMARCA2, SMARCA4, SMARCE1

Column: 10528_2023_10379_MOESM1_ESM.docx-0-SMO
Genes (151): SMPD1, SMURF2, SNAI1, SNAI2, SOD1, SOD2, SOX1, SOX10, SOX17, SOX2, SOX8, SOX9, SPARC, SPINK7, SPP1, SQSTM1, SRC, SREBF2, SRPK1, SRPK2, SRSF2, SRSF4, ST6GAL1, STAT1, STAT3, STAT5A, STAT5B, STAT6, STIM1, STING1, STK11, STK17A, STK4, SUSD2, TAB1, TAB3, TAP1, TBCE, TBX2, TEAD1, TEAD3, TEAD4, TERT, TET1, TET2, TFAM, TFRC, TGFB1, TGFB2, TGFB3, TGFBI, TGFBR1, TGFBR2, TGM2, TGM3, THBS1, TIE1, TIGAR, TIMELESS, TIMP2, TIMP3, TIPE2, TLK1, TLR4, TLX3, TMEM205, TMEM88, TMEM97, TMEM98, TNF, TNFAIP8, TNFRSF10A, TNFRSF10B, TNFRSF12A, TNFSF10, TOP1, TOP2A, TOP3A, TOP3B, TOPBP1, TP53, TP53BP1, TP53INP1, TP63, TP73, TPT1, TRAF2, TRAP1, TRIB2, TRIM27, TRIM65, TRIP13, TRO, TUBB3, TWIST1, TXN, TXNDC17, TXNL1, TXNRD1, TXNRD2, TXNRD3, UBE2S, UBE2T, UBR5, UCHL1, UCP2, UGCG, UIMC1, UNG, URI1, USP1, USP13, USP22, USP35, USP37, UVRAG, VCAM1, VDAC1, VEGFA, VHL, VIM, WDR48, WFDC2, WWOX, WWP2, WWTR1, XAF1, XBP1, XIAP, XPA, XPC, XPO1, XRCC1, XRCC2, XRCC3, XRCC4, XRCC5, XRCC6, YAP1, YBX1, YTHDF1, YWHAG, YWHAH, YWHAQ, YWHAZ, YY1, ZBTB7A, ZEB1, ZEB2, ZNF143, ZNF93

Column: 10528_2023_10379_MOESM1_ESM.docx-1-aDCs
Genes (121): AIM2, ARHGAP9, B2M, BACH2, BMP2, BMP3, BMP5, BMP6, BMP8A, BMPER, BTLA, CCL11, CCL14, CCL16, CCL17, CCL21, CCL23, CCL28, CCL5, CCL7, CCND1, CCR2, CCR7, CCR8, CD177, CD1A, CD2, CD27, CD3G, CD4, CD40, CD80, CD8A, CLEC4C, CMA1, CSF3, CTLA4, CX3CL1, CX3CR1, CXCL10, CXCL11, CXCL12, CXCL14, CXCL2, CXCL3, CXCL9, CXCR2, DDX4, ETV7, EVI2B, FCRL1, GIMAP4, GNLY, GPR146, GPSM3, HAVCR2, HFE, HLA-DQA2, HLA-E, HS3ST2, ICOS, IDO1, IFNG, IKZF2, IL11RA, IL12RB2, IL17B, IL17D, IL17RD, IL1R2, IL21R, IL27, IL33, IL4I1, IL6, ILF2, ITM2C, KLRC1, LAG3, LAX1, LAYN, LGMN, LILRA4, LPXN, LTA, LY75, MAL, MMP7, MPEG1, MX1, NDFIP2, NETO2, PADI4, PDCD1, PDCD1LG2, PLAT, PLAUR, PLEK, PMCH, PRF1, SASH3, SIT1, SLAMF1, SSH1, STAT4, TARP, TBX21, TCL1A, TGFBR2, TGFBR3, TIGIT, TLR1, TNFRSF10D, TNFRSF18, TNFRSF9, TNFSF12, TNFSF14, TNFSF15, TNFSF4, TPO, VSIR

Column: 10528_2023_10379_MOESM1_ESM.docx-1-aDCs_1
Genes (117): ADAT2, ADPRH, ANXA1, ARHGAP25, BANK1, BCL2L1, BMP4, BMPR1A, BMPR2, CADM1, CCL17, CCL20, CCL22, CCL24, CCR4, CD19, CD1E, CD2, CD226, CD274, CD38, CD58, CD68, CD70, CD86, CD8A, CSF1, CSF2, CXCL13, CXCL9, CXCR3, CXCR4, CXCR5, CYBB, DOCK11, FCRL3, GIMAP6, GIMAP7, GZMA, GZMB, HLA-A, HLA-B, HLA-DQA1, HSD17B11, ICAM1, ICOS, ICOSLG, IFFO1, IFIT1, IFNA8, IFNAR1, IFNB1, IFNE, IFNGR1, IFNL1, IL11, IL12B, IL17REL, IL18, IL1R1, IL1RAPL1, IL1RAPL2, IL20RA, IL22RA1, IL25, IL2RA, IL2RB, IL2RG, IL32, IL3RA, IL6R, IL6ST, IL9R, ILF3, ITGA2, JAK1, KIR3DL1, KLRD1, KLRF1, LAG3, LAIR1, LAIR2, LGMN, LILRB1, LTA, MS4A2, MS4A6A, MX2, NFAT5, NPTN, P2RY8, PDCD1, PHEX, PIK3CD, PLA2G2D, PTPRC, SELL, SELP, SH2D1A, STAT1, STK10, TBX21, TGFB1I1, TLR1, TLR2, TMPRSS6, TNFRSF10C, TNFRSF12A, TNFRSF18, TNFRSF1B, TNFRSF4, TNFRSF8, TNFSF13B, TNFSF18, TNFSF9, VSIR, ZBTB38

Column: 10528_2023_10379_MOESM1_ESM.docx-1-aDCs_2
Genes (118): AHR, ARHGAP15, BLK, BMP1, BMP2K, CCL13, CCL25, CCL5, CCR10, CCR3, CCR5, CCR7, CD160, CD209, CD27, CD276, CD3E, CD40, CD53, CD70, CD79A, CD8B, CFH, CHST2, CLEC2D, CLEC5A, CSF1R, CSF2RB, CTLA4, CTSC, CXCL1, CXCL6, CXCR1, CXCR5, DOK2, ENTPD1, EPO, EPOR, ERI1, EVI2B, FYB1, GZMB, HHLA2, HLA-A, HLA-C, HLA-DRB5, HLA-F, HMOX1, HSDL2, HVCN1, IDO2, IFIT2, IFNG, IFNL2, IFNL3, IL12RB1, IL16, IL17C, IL19, IL1R1, IL1RAP, IL21, IL23A, IL2RG, IL31RA, IL33, IL33R, IL34, IL36RN, IL4R, IL7, ILDR1, ILDR2, ILK, ILKAP, IRF4, KDM6B, LAIR1, LAT, LGALS9, LY9, MMP9, MX1, PARVG, PLAC8, PLD4, PRKCB, PTGES, RIPOR2, RRAGB, RSAD2, SLAMF1, SLC35F2, SMAD2, SSTR3, TAP1, TBX21, TGFB1, THEMIS2, TIPE1, TIRAP, TLR1, TNFAIP6, TNFAIP8, TNFRSF10B, TNFRSF12A, TNFRSF14, TNFRSF25, TNFRSF4, TNFRSF6B, TNFSF11, TNFSF14, TNFSF15, TNFSF4, TPSAB1, TRANK1, VDR, ZNF282

Column: 10528_2023_10379_MOESM1_ESM.docx-1-aDCs_3
Genes (109): ACP5, ACSL4, ANKRD10, ARHGAP30, BLNK, BMP8B, BTLA, CCL1, CCL13, CCL2, CCL26, CCL3L3, CCL4L1, CCR1, CD14, CD244, CD247, CD27, CD274, CD28, CD48, CD6, CSF2RA, CTLA4, CXCL10, CXCL5, CXCL8, CXCR6, CYBB, FCRL3, GLYR1, GRSF1, HACL2, HAVCR2, HLA-DMA, HLA-DOA, HLA-G, HTATIP2, ICOSLG, IFIT2, IFIT3, IFNGR2, IFNLR1, IKZF1, IL12A, IL12RB2, IL13, IL15RA, IL16, IL17RA, IL17RC, IL17RE, IL18R1, IL18RAP, IL1RN, IL21R, IL22RA2, IL24, IL2RB, IL36G, IL36R, IL3RA, IL5RA, INPP5D, ISG15, KLHL6, LAPTM4B, LCK, LEPROT, LGALS9, MAGEH1, MEGF9, MFNG, MS4A1, NCKAP1L, NOCT, PDCD1LG2, PRKCQ, PTCRA, PVRIG, RALGPS2, RETNLB, SCARB1, SPNS1, STAT4, TGFBI, TGFBRAP1, TIGIT, TIPE2, TIPE3, TLR1, TM4SF19, TMIGD2, TNFAIP1, TNFRSF11A, TNFRSF11B, TNFRSF13C, TNFRSF14, TNFRSF18, TNFRSF1A, TNFRSF21, TNFRSF4, TNFSF10, TNFSF8, TNFSF9, TRAF3, TRAT1, VAMP5, XCL1

Column: 10528_2023_10379_MOESM1_ESM.docx-1-aDCs_4
Genes (104): ACAP1, ADORA2A, AHCYL1, BST2, CCL22, CCL3, CCL3L1, CCRL2, CD160, CD274, CD38, CD40LG, CD44, CD48, CD52, CD79A, CFHR1, CHRNA6, CHST7, CORO1A, CSF2, CSF2RB, CSF3R, CXCL13, CXCL16, CXCL17, FCRL5, FKBP1A, FUCA1, GATA3, GCNT1, GPR171, GPR18, GZMK, HCST, HLA-DMB, HLA-DOB, HLA-DPB1, HLA-DQB1, ICOS, IFNA1, IFNA10, IFNA13, IFNA2, IFNA4, IFNK, IL10, IL10RA, IL12A, IL12B, IL15, IL17F, IL18BP, IL1A, IL1B, IL1R2, IL2, IL20, IL23R, IL26, IL27RA, IL3, IL36B, IL37, IL38, IL4, IL5, IL7R, IRF7, ITGA4, KLRK1, LCP2, MNDA, NAB1, NCF4, NECTIN3, NFE2L3, NLRC3, OAS1, OAS2, OAS3, PAG1, PPARG, REL, SLAMF1, SLAMF6, TFRC, TGFA, TGFB2, TLR1, TMT1A, TNF, TNFRSF17, TNFRSF19, TNFRSF25, TNFRSF8, TNFSF12, TNFSF13, TNFSF18, TNFSF8, TNFSF9, TRAF3IP3, VTCN1, XCL1

Column: 10528_2023_10379_MOESM1_ESM.docx-1-aDCs_5
Genes (97): BATF, BMP10, BMP15, BMP7, BTNL2, CASP1, CCL14, CCL15, CCL18, CCL27, CCL4, CCL8, CCR2, CCR6, CCR9, CD200, CD200R1, CD28, CD3D, CD40, CD79B, CD86, CSF2RB, CST7, CTLA4, CXCL9, DOCK2, F5, GIMAP5, GPNMB, HCLS1, HLA-DPA1, HLA-DQB2, HLA-DRA, HLA-DRB1, HS3ST3B1, ICOS, IFIT1, IFITM3, IFNA14, IFNA16, IFNA17, IFNA21, IFNA5, IFNA7, IFNAR2, IFNW1, IL10RA, IL10RB, IL12RB2, IL13RA1, IL13RA2, IL17RB, IL1RN, IL20RB, IL22, IL26, IL36A, IRF1, IRF8, ISG20, ITK, KSR1, LAX1, LIMA1, MZB1, NLRP12, NOX1, NRP1, PAX5, PLA2G2A, PTPRCAP, PTPRJ, RNF145, SELL, SELPLG, SIRPG, SOCS2, TBC1D10C, TGFB3, TGFBR1, THADA, TIGIT, TLR1, TMEM184C, TNFAIP3, TNFRSF10A, TNFRSF13B, TNFRSF18, TNFRSF25, TNFRSF9, TNFSF13, TNFSF14, TNFSF18, TNFSF4, VSIR, XCL2
